Paper: PMC7799233
Source: Rummagene, which extracts columns of genes from supplementary tables. Genes are given as human symbols even where the study used another organism, and not in the table's order.

Column: supplementary_table_1_bbaa341.docx-0-Reliance_Gene_1
Genes (61): CAD DHODH SPNS1 NXF1 STARD13 CD209 PDCD6IP ITCH SMYD3 FIG4 HSPA5 GBF1 TSG101 VPS33A NPC1 HSPA8 CHRNA3 TYRO3 SLC30A1 BLOC1S2 CHRNA5 TOP1 IQGAP1 TSPAN12 CHRNB2 CHRNA7 TLR4 HSP90AA1 BLOC1S1 CHRNA6 PIKFYVE NEDD4 RAB1B FOLR1 HSPA2 VPS16 SOCS3 SRPK1 TRIM6 KLHDC3 HSP90AB1 GNPTAB STAU1 SOCS1 SOCS2 CHRNB3 IKBKE ITGB1 CTSB CHRNA2 VPS4A TIMELESS EIF5A KEAP1 MYH10 WWP1 CHRNA4 LZTS3 DDX39B SRPK2 CLEC4M

Column: supplementary_table_1_bbaa341.docx-1-Restriction_Gene_1
Genes (50): IFNA8 STAT2 JAK2 ILF3 IFNA2 RBBP6 NFKB2 IFNA10 TYK2 RIGI IFNL2 IRF2 IFNA4 IFNA1 IFITM3 IFNA21 RAET1L ULBP1 STAT1 RELB ZC3HAV1 ULBP3 IFNA14 IRF1 IFNL1 MICA IFITM1 ZMPSTE24 RAET1G BST2 NCR1 ISG15 NFKB1 IFNA6 IL15 MICB IFNA13 IFNG IFNA7 IFITM2 IFNA5 BAG3 TBK1 IFNA17 RAET1E JAK1 ULBP2 IRF3 IFNA16 EIF2AK2

Column: supplementary_table_1_bbaa341.docx-2-Reliance_Gene_1
Genes (44): IL17B CHRNA9 IL17RC CXCL8 CSF2 IL7R CSF3 IL17RA IL17RB CSF1 TLR2 IL12RB2 IL12A IL12B CXCL9 CRP CHRNA5 CHRNA6 IL12RB1 FTL CXCL10 CCL11 ANGPT2 IFNA1 IL2RA TNFRSF1A IL1A IFNA2 IL3 CXCR2 VWF IL2 TLR4 IL6 CHRNB3 NOS1 IL18 IL6ST CHRNA2 IFNA7 IFNB1 IFNA6 CXCR1 FTH1

Column: supplementary_table_3_bbaa341.docx-0-Experimentally_identified_Restriction_Gene_1
Genes (78): BRD4 PLEKHF2 GPX1 DDX21 TOR1A SCAP LARP7 VPS39 UBXN8 TLR4 HYOU1 GLA IFITM2 UBAP2L SLC27A2 HDAC2 FMN2 CLIP4 IFNB1 GDF15 VPS11 NGLY1 RAP1GDS1 BAG5 ADAMTS1 DMPK HMOX1 SRP19 NLRX1 FAM162A SIL1 IFNA1 RAE1 TBK1 TRIM59 MTCH1 ECSIT LIPH MOV10 PSMD8 KCNRG SLN PPT1 ARF6 AKAP8 SUN2 PKP2 AATF RIC8B NUTF2 OS9 NECAB3 BZW2 IFITM3 SPNS1 TMEM39B UBAP2 PVR EDEM3 CENPF CHORDC1 RIPK1 UPF1 RNF41 BRD2 G3BP1 F2RL1 IRF3 FOXRED2 NLN FYCO1 ANO6 G3BP2 UGGT2 NUP98 TBKBP1 NPC2 ERLEC1

Column: supplementary_table_3_bbaa341.docx-1-Predicted_Restriction_Gene_1
Genes (43): UBAP2L IFNB1 ARF6 KLRF2 NONO PFDN5 CAMLG G3BP1 BCL2L1 HDAC2 EIF3F PRKRA RPL13A IFITM2 PSMD1 UPF1 SMAD2 IFITM3 CLEC2D KPNA4 SMAD4 BZW2 EEF1A1 IGSF6 BRD4 HNRNPA1 BCL2L2 KLRF1 SGTA KPNA2 TLR4 MCL1 IFNA1 IRF3 ATP6V1G1 KLRB1 DDX21 TBK1 EIF3E HNRNPA2B1 TP53 RIPK1 AKAP8

Column: supplementary_table_3_bbaa341.docx-2-Predicted_Reliance_Gene_1
Genes (66): TMPRSS2 HSPD1 ATF5 PSMC2 HNRNPA3 ILK VCP CTSL HGS NPM1 SMAD7 RPL19 PARP1 PTBP1 AKAP8L FGA ATP1B1 ANXA2 STOML2 MACROH2A2 AP3B1 UBE2I POMK PPP1CA PCBP2 NUCLEOLIN DCTN2 PPIA BAG6 COPB2 GBF1 SYNCRIP PABPC4 FKBP1A FLRT3 PHB1 CSNK2A2 DDX5 PABPC1 NACA PSMA2 SNX9 TUBGCP3 JUN XPO1 CHMP4B TSLIG3A SCFD1 LARP1 PCBP1 CHMP2B KPNB1 DAG1 PPIG POMGNT2 SMAD3 TMPRSS11D SFXN3 ATP6V1A BTF3 DDX1 IKBKB DNAJB1 RTN4 STOM HSPA9

Column: supplementary_table_3_bbaa341.docx-3-Gene_Name
Genes (36): PPIG CLEC12A NOMO3 CAV1 AGO3 CSMD3 FBXL2 FCN1 DDX21 CLEC19A KLRG2 JUN SMAD3 CLEC4A BMP15 PDE6B TNXB GBF1 BMP10 RSL24D1 NONO INHA TFEB GOPC BMP6 INHBB STAT3 SFXN5 TGFB3 RYBP VKORC1 KLRK1 ANGPTL1 KPNB1 PRKRA BMP5

Column: supplementary_table_3_bbaa341.docx-3-Gene_Name_1
Genes (36): BRD4 ANGPTL4 C4BPB FGL2 PARP1 CD209 PHKA1 TPSAB1 FCER2 DDX1 SMAD7 CLEC2B IKBKB ACBD5 SMAD9 PTGS2 INHBE PPP1CA FIBCD1 ARF6 G3BP2 CHODL KIF11 PRG3 GDF1 ATP1B1 G3BP1 FCN2 BMP3 MYO5A ANGPTL3 LAS1L ANGPTL6 BMP8B ATP6V1A CLEC9A

Column: supplementary_table_3_bbaa341.docx-4-SKP2
Genes (36): OLR1 ANGPT1 PSMA2 REG1B TGFB1 CLEC1A SYNCRIP STAT5A INHBA NUDCD1 TNC INHBC RCAN3 RPL19 ZCRB1 ATF5 FUT1 FCN3 EIF3I FKBP1A SFTPA1 MYO5B CLEC11A SERPING1 CHMP4B SNAP47 AGO2 RPS20 REG3G RIPK1 AGO1 DDX5 UBE2I MANBA ANGPT2 AMH

Column: supplementary_table_3_bbaa341.docx-4-CXCL8
Genes (36): BAG6 ABHD17A DOCK6 HGS RTN4 HSPA9 NACA SFTPA2 CXCL10 ATP6V1G1 TBXT CLEC2D KPNA2 TGFB2 BTF3 CLEC2A AKAP8L AKAP8 TBK1 FGB HNRNPA2B1 PABPC1 PPIH GDF11 DPP4 GSK3A MACROH2A2 DCTN2 CHMP2B EIF3E TWF2 HDAC2 SRP54 TUBGCP3 CHEK2 PHB1

Column: supplementary_table_3_bbaa341.docx-5-PTBP1
Genes (35): FGA CLEC4M MKRN2 SMAD2 KLRB1 FBXL20 ANXA2 GUSB HNRNPA3 MFAP4 CD9 CLEC4G BZW2 SFXN3 ASGR1 RRM2 CD79A SELE STX5 CD69 PSMC2 HSPD1 LY75-CD302 UPF1 KPNA4 SPECC1 PFDN5 SCFD1 AGO4 RPL13A GDF15 KLRF2 CLEC5A ACO2 MYO5C

Column: supplementary_table_3_bbaa341.docx-5-SGTA
Genes (36): FGG AP3B1 KLRG1 ANGPTL7 BMP7 SMAD6 SFXN4 PSMD1 PRG2 MIF4GD LEFTY2 LARP1 CLEC2L CLEC1B BMP4 NDUFA10 CSNK2A2 COPB2 DNAJB1 STOM GDF3 SMAD4 NPM1 TERF1 UBAP2L TSLIG3A ANGPT4 CAMLG ANGPTL5 NUCLEOLIN GDF7 APOH ACE2 HNRNPA1 NODAL REG1A

Column: supplementary_table_3_bbaa341.docx-6-MKRN3
Genes (35): GDF6 BCL2A1 LEFTY1 IFTAP PHKB SMAD5 ANPEP DDAH2 C4BPA YKT6 GSK3B IRF3 BCL2L1 CLEC12B SVEP1 STOML2 MCL1 EEF1A1 CEACAM1 TP53 PABPC4 BMP2 CR1L SFTPD PPIA CLEC7A MSTN CD207 BCL2 EIF3F TMPRSS2 ANGPTL2 PHKA2 CLEC6A SFXN2

Column: supplementary_table_3_bbaa341.docx-6-MARK3
Genes (6): SNX9 TNN SFXN1 XPO1 CDSN BMP8A
